Gene lists read by software from the paper's tables and supplementary files (Rummagene). Names were converted to human gene symbols, whatever the organism studied; row order is not kept.

Genes (10): SP7 SP9 SP4 SP1 SP2 SP5 SP3 SP8 ID1 SP6
Column: rsos170918.nxml--Unnamed_0
Caption: 820 min of footage (mean ± s.d. time per penguin: 68.3 ± 24.1 min, **table 1**)  At-sea activity budgets of 12 African penguins breeding at Stony Point equipped with animal-borne video recorders (AVRs), showing total duration of each activity (all) and duration only for associations with conspecifics (assoc.)IDSP1SP2SP3SP4SP5SP6SP7SP8SP9SP10SP11SP12totals:% assoc.

Paper: PMC5627125
